Paper: PMC2203985
Gene lists read by software from the paper's tables and supplementary files (Rummagene). Names were converted to human gene symbols, whatever the organism studied; row order is not kept.

Column: 1479-5876-5-56.nxml--mRNA
Caption: in CM and different concentrations of rhTNF-α (3.5, 35, 350 U/ml) or rmIFN-γ (2, **1**)  Primer sequences of chemokines and control genesMip 1αMip 1βKCIP-10RANTESMIGMCP-1TNF-αGP-100HPRT
Genes (6): CALCA CCL2 CCL5 CXCL10 CXCL9 HPRT1
